Source: Rummagene, which extracts columns of genes from supplementary tables. Genes are given as human symbols even where the study used another organism, and not in the table's order.

Genes (5): APLP2, APOL3, LRP11, PNP, TNFAIP6
Column: ao4c01934.nxml-Table_1-Unnamed_2

Genes (8): APLP2, APOL3, CD55, HSD17B14, LRP11, NME2, PNP, TNFAIP6
Column: ao4c01934.nxml-Table_2-HGNC_names

Paper: PMC11154893
